Paper: PMC12321842
Source: Rummagene, which extracts columns of genes from supplementary tables. Genes are given as human symbols even where the study used another organism, and not in the table's order.

Column: Table_2.xlsx-Sheet1-Putative_RelA-targeted_oligodendrocyte-related_genes
Genes (23): ABCA2 C1QL3 CDK14 CPM DNM3 DOCK9 EEF1A2 FEM1B GJC2 MAPK8IP1 MICALL1 PADI2 PAPSS1 PDGFRA PHLDB1 PLEKHH1 PSTPIP2 QKI RAP1GAP SEMA4D SIRT2 SLC12A2 TMEM132B
